Paper: PMC13813699
Source: Rummagene, which extracts columns of genes from supplementary tables. Genes are given as human symbols even where the study used another organism, and not in the table's order.

Column: v1.xml-Table_2-Gene
Genes (15): CCND1 CD274 CTLA4 CTNNB1 IFIT2 IFNG IL6 IRF3 IRF7 MX1 MYC NFKB1 PDCD1 STAT3 TIGIT

Column: 12985_2026_3294_MOESM7_ESM.xls-NGS_Sequencing_Data-GeneName
Genes (140): ABCB1 ABCB4 ABCC2 ACE ALDH2 ANKRD30BL APOA5 APOC3 APOE ATG9B BICD1 BICRA C3 C5 CAV1 CAV2 CD28 CD44 CD52 CD80 CD86 CDH4 CDKAL1 CFH CFHR1 COMT CYP2C18 CYP2C19 CYP2C8 CYP2C9 CYP3A4 CYP3A5 CYP3A7-CYP3A51P DAPK2 DLG2 EDN1 EDNRA FGF14 GLB1 GRIN2A HFM1 HSD11B1 HSD17B3 HSPA4 IFNG IFNL2 IFNL3 IFNL4 IKZF3 IL17A IL1A IL1B IL2 IL2RA IL2RB IL33 IMPDH1 IRF3 IRF7 IRF8 IRS1 LHFPL6 LTA MAP4 MAPK1 MAPK12 MAPK14 MAPK3 MAPK8 MMP1 MMP10 MMP2 MMP3 MMP9 NFATC1 NFATC2 NFATC4 NFKB1 NKAIN3 NOS3 NR1I2 NR3C1 PDCD1 PHKB PIAS1 PIAS2 PID1 PLXNA4 POR PPARA PPARG PPEF2 PRKDC PRKG2 PTPN22 RUNX1 RUNX2 RUNX3 SLC2A9 SLCO1B1 SLCO1B3 SLCO2B1 SLCO5A1 SMAD2 SMAD3 SMAD4 SMURF2 SOD1 SPP1 ST3GAL3 SUMO1 SUMO2 SUMO3 SUMO4 TCF7L2 TGFB1 TGFB2 TGFB3 TGFBR1 TGFBR2 TGFBR3 TLR2 TLR4 TLR9 TNF TNFSF14 UBE2D1 UBE2I UGT1A4 UGT1A8 UGT2B11 UGT2B4 UGT2B7 VCAM1 VEGFA XRCC1 XRCC5 XRCC6 ZCCHC14 ZCCHC7
